Paper: PMC7886149
Source: Rummagene, which extracts columns of genes from supplementary tables. Genes are given as human symbols even where the study used another organism, and not in the table's order.

Column: ppat.1009042.s003.xlsx-Figure_6c-Unnamed_1
Caption: All numerical values used to build up figures in this manuscript are gathered in **S1 Data**  Excel file gathering raw data, i.e., numerical values, used to build figures showing quantitative analyses in the present study.(XLSX)  Click here for additional data file
Genes (5): CD83, CCR6, CD80, CD40, CCR7
